Paper: PMC6779782
Source: Rummagene, which extracts columns of genes from supplementary tables. Genes are given as human symbols even where the study used another organism, and not in the table's order.

Column: fmicb-10-02246.nxml--Primer
Caption: United States. Actin was used as an endogenous control. Primer sequences were described in **Table 1**  Primer sequences used for cytokines quantification by qPCRACTINIL-6IL-10IL-1βIFN-βKCMCP-1RANTESTGF-βTNF
Genes (6): CALCA CCL2 CCL5 IL10 IL6 TNF
